Paper: PMC10887023
Source: Rummagene, which extracts columns of genes from supplementary tables. Genes are given as human symbols even where the study used another organism, and not in the table's order.

Column: brainsci-14-00139.nxml-Table_4-Gene
Genes (25): MRFAP1, CNTNAP2, CNTN2, TSC22D4, SLC6A4, PCNT, DIP2A, NR3C2, TSC22D3, FKBP5, PRMT2, CPE, CMIP, TSC22D2, P2RY1, EPB41L3, PAXBP1, ROBO1, MIB1, S100B, AKAP9, AKR1B1, NR3C1, TSC22D1, CYP19A1
